Paper: PMC6245185
Gene lists read by software from the paper's tables and supplementary files (Rummagene). Names were converted to human gene symbols, whatever the organism studied; row order is not kept.

Column: molecules-13-00003.nxml--C
Caption: these calculations for the optimized structures, together with the experimental values are listed in **Table 3**  Comparison of CSGT chemical shifts (δ, in ppm) calculated at the DFT level of theory for sparteine N1-oxide (conformer 1a), sparteine N1-oxide hydrochloride (1-HCl) and α-isosparteine N-oxide (2)C2C3C4C5C6C7C8C9C10C11C12C13C14C15C17
Genes (10): SUPT20H C6 C12orf57 PLAC8 C3 C4A C9 C2 C5 C7
